Paper: PMC7269231 (part 2 of 3)
Source: Rummagene, which extracts columns of genes from supplementary tables. Genes are given as human symbols even where the study used another organism, and not in the table's order.

Column: pone.0233058.s001.xlsx-RADS13-Gene_refgene
Caption: with blood from same patient using MuTect2[13] and all variants were annotated using ANNOVAR[14] (**S1 Data**)  (XLSX)  Click here for additional data file
Genes (258): ABCA10, ABCB1, ABCG4, ABI3BP, ADGB, AFG2A, AHNAK2, ALMS1, ANKAR, ANKRD13B, ANKRD36C, ANLN, ANTXRL, APOB, ARFGEF2, ARHGAP24, ARHGAP26, ASCC2, ATF1, ATP2C1, ATP6V1B1, ATP8B1, ATXN2, BAZ2B, BBS5, BICD1, BLTP3B, BNIP3, BPIFC, BRWD3, CABCOCO1, CABIN1, CALN1, CCDC68, CDC42BPG, CDC73, CDHR3, CDK5RAP2, CEACAM20, CENPO, CFAP97, CLCN5, CLEC14A, COL15A1, COL21A1, COL27A1, COL28A1, COL4A6, COL5A1, COL6A3, CPA3, CREB3L3, CREBBP, CRYZ, CRYZL1, CSPG4, CTBP2, CTNNA1, CYP17A1, DCAF5, DCAF8, DGKK, DIXDC1, DKK3, DMD, DNAH2, DNAH6, DOCK9, DTHD1, DTNA, E2F7, EIF4B, ELF5, EPPK1, EPS8, ERAS, ERCC6, ERCC6L2, ESRRA, EYA1, EZH1, FANCB, FASN, FAT1, FAT3, FBN2, FBN3, FBXW2, FBXW7, FTH1, FZD3, FZD6, GABRP, GAD2, GADD45G, GIMAP8, GLG1, GLRX3, GLT1D1, GOLGA8R, GREB1L, GRIN3A, GRK3, GUF1, HRAS, HYDIN, INTS13, IPO8, ITGAV, JPH2, KCND2, KCNJ9, KCNMA1, KDM6B, KDR, KLHL13, KMT2C, KTN1, LAMA4, LARP1B, LCE1F, LCN8, LEFTY2, LENG8, LEPR, LILRB2, LRP12, LTA4H, MAEL, MALT1, MAP3K5, MC4R, MCC, MCF2L, MDN1, MED13L, MEGF10, MEGF11, MND1, MTRR, MUC16, MUC5B, MYBPC1, MYO1F, NALCN, NARS2, NBPF1, NBPF12, NDP, NEURL3, NLRP11, NOTCH1, NPAP1, NRXN2, NUP160, OR2T33, OVCH2, OXTR, PAK3, PANX1, PCDH9, PCNT, PDPR, PHLPP1, PICALM, PIWIL1, PLD1, POLA1, POLR1A, POTEC, POTEJ, PPFIA2, PPM1K, PPP2R2B, PPP4R4, PPP6R2, PRDM11, PREX2, PRR12, PRR13, PRSS27, PRSS3, PTPN11, PYGL, QTMAN, RABEPK, RBFOX1, RBM5, RBMX, RNF139, ROBO2, RPGRIP1L, RPL11, RPN2, RRM2B, RYR3, SEC24B, SELENOT, SGSM1, SHOC1, SLC16A8, SLC17A3, SLC19A3, SLC22A10, SLC46A3, SLC4A11, SLF2, SMIM14, SMPDL3B, SPPL2A, SREBF2, SSX1, STAB2, STOML1, SULT1E1, SYBU, SYCP1, TAF1, TBP, TDG, TF, TFAP4, THAP5, THSD7B, TLN1, TLR10, TMEM132C, TMEM150B, TMPRSS15, TNC, TNPO1, TNS1, TP53, TP63, TPO, TPR, TPTE, TPTE2, TRHR, TTN, UBN2, USP45, USP6NL, VAV3, VNN2, VPS26C, WRNIP1, ZCWPW2, ZFYVE26, ZMYND10, ZNF257, ZNF280C, ZNF280D, ZNF436, ZNF557, ZNF646, ZNF667, ZNF717

Column: pone.0233058.s001.xlsx-RADS17-Gene_refgene
Caption: with blood from same patient using MuTect2[13] and all variants were annotated using ANNOVAR[14] (**S1 Data**)  (XLSX)  Click here for additional data file
Genes (338): AARS2, ABCD3, ACTR1A, ADAM21, ADAM9, ADGRB3, ADHFE1, AEBP1, AKAP13, AKAP8, ALPI, ANAPC4, ANK2, ANK3, ARAP3, ARHGAP20, ARHGAP29, ARMC8, ASCC3, ATG2B, ATRAID, ATXN3, BAZ1A, BHLHE23, BLK, BMS1, BRWD1, C19orf18, C1orf87, CACNA1S, CARMIL3, CASP8, CASQ2, CCDC146, CCDC81, CCT8L2, CD209, CD58, CD84, CDADC1, CDH10, CDH13, CDH3, CDON, CEMIP, CEP63, CERCAM, CFAP54, CHD8, CHMP2B, CHP2, CIAO2A, CIT, CKAP4, CLEC18C, CLEC4F, CNTNAP5, CNTRL, COL13A1, COL1A2, COL6A5, COL9A1, CPEB4, CPLANE1, CRYM, CSGALNACT1, CSN1S1, CSPG4, CTC1, CTDP1, CTNND2, DBH, DCAF17, DCAF4, DCAF6, DCAF8, DCHS2, DGAT2, DGKD, DIP2B, DMPK, DMXL2, DNAH6, DNPH1, DOCK10, DOCK9, DOP1B, DST, DTX4, DYSF, E2F3, EGFL6, ELFN1, ENG, EPHA5, EPHX1, EPX, ERCC6, ERVV-2, ETV1, FAM120A, FAM47C, FANCD2, FANCG, FAT1, FBXO43, FCGR2A, FCHO2, FKBP9, FLG, FLRT3, FOXA3, FOXD3, FRG1, GAB1, GABPA, GALNT11, GAS2L3, GDF3, GIGYF2, GLCCI1, GRIP1, GYS2, H1-0, H1-4, H2BC9, H3C1, HDC, HEMK1, HRAS, HYDIN, IFNGR2, IGSF1, INTS3, IQUB, IRAG1, IRF4, ITPK1, JPH2, KCNU1, KDM6A, KMT2C, KRT77, KRTAP4-5, LCE4A, LCMT2, LIN7A, LMAN1, LMBR1, LMNB2, LMTK1, LRFN5, LRRIQ4, LSS, MAP2K3, MAPK1, MAPKAPK5, MCM3AP, MGAM2, MIER1, MIPOL1, MKKS, MKX, MORC1, MPO, MRGPRX1, MRPL21, MRTFB, MS4A5, MTHFSD, MTRR, MUC17, MUC4, MYBPC1, MYH6, MYL6B, NBPF1, NCAM2, NCAPD3, NCKAP5L, NCOA3, NDUFS2, NEB, NEMF, NHLRC2, NIN, NKAPD1, NOSTRIN, NSD2, NUDT4, OBSCN, ODAD2, OPLAH, OR13H1, OR2T10, OR2T33, OR5B17, OR5D16, OSBPL3, OTOGL, P3H2, PAPPA, PARP11, PCDHA2, PCDHB9, PCGF5, PCLO, PDE4DIP, PDE7A, PDK4, PGR, PHKG2, PIDD1, PIK3C2G, PIK3R4, PKD1L1, PKP4, PLCE1, PLEKHG7, PMS1, PNN, POLG, POLN, PPIH, PPP4R4, PRC1, PRDM9, PRIM2, PRKG1, PROKR2, PSEN1, PSMA4, PTPRR, PXDN, RCVRN, REV3L, RHAG, RHEB, RIMS1, RNF212, RO60, RPUSD2, RSBN1L, RXFP3, SAMD9L, SCAPER, SCG3, SCN10A, SEMA3E, SEMA4F, SH3GL3, SKOR1, SLC10A2, SLC24A5, SLC26A7, SLC2A3, SLC35F5, SLC35G5, SLC39A3, SLC45A2, SLC6A4, SLC9A8, SLIT3, SNED1, SNRNP200, SOX14, SOX5, SPATA7, SPEN, SPG7, SPTAN1, SRRM2, STK32B, SUPT6H, SVBP, SVOPL, SYCE1, SYNE1, SYNJ1, TARS1, TBK1, TCEA3, TDRD1, TECPR1, TGM2, THEMIS2, THSD7B, TMEM63B, TMPRSS11B, TMTC2, TNFSF10, TNKS, TNRC6B, TOM1L1, TOX4, TPH2, TRHDE, TRIM49, TRPM3, TSLIG3A, TTC19, TTLL5, TTN, TTPA, TTYH2, TXNDC9, UBA2, UBA6, UBAP1L, UBR1, UNC79, UPK1A, USP25, VKORC1, VPS13A, WASF3, WDFY3, WDR31, WDR37, WFDC8, XIRP2, XPNPEP2, XPO5, XRCC6, XYLT1, YTHDC2, YY1AP1, ZBTB14, ZBTB46, ZCCHC2, ZFTA, ZNF281, ZNF335, ZNF415, ZNF615, ZNF717, ZP2, ZPBP2

Column: pone.0233058.s001.xlsx-RADS18-Gene_refgene
Caption: with blood from same patient using MuTect2[13] and all variants were annotated using ANNOVAR[14] (**S1 Data**)  (XLSX)  Click here for additional data file
Genes (310): AADACL3, ABCA10, ABCA13, ABCG5, ACAP3, ACIN1, ADAM22, ADAMTS16, ADAMTS17, ADAMTS9, AGO3, AKAP7, ALDH5A1, ANKIB1, ANKRD36, ANKS1B, ANP32B, AP4E1, APOB, AREL1, ARHGAP24, ATG16L2, ATP13A1, ATP6V0A4, AUTS2, BAHCC1, BAP1, BRCA2, BRD4, CA1, CA5B, CAMSAP1, CASP8, CATSPERT, CCDC22, CCDC73, CCND3, CD2AP, CDC42BPA, CDC45, CDC6, CDHR3, CDKN2A, CDX1, CEP290, CFAP95, CFH, CHD8, CLCN5, CNBD1, CNN3, CNOT7, CNTN1, CNTNAP5, CNTRL, COBLL1, COL1A1, COL1A2, COL6A5, COQ3, COQ6, CSMD3, CSNK2A2, CTNNAL1, CTNND2, CWC15, CWC22, CYB5B, CYP2C9, DACH1, DENND2A, DESI2, DHX32, DIO3, DMXL2, DNAH5, DNHD1, DOCK3, DOCK8, DPP9, DYNC1I1, ECPAS, EGF, EHD1, EIF4G1, EIF4G3, ELP1, EPB41L5, EPS15, ERAP1, ERBB4, ETFA, EVPL, EXO1, EXPH5, EYA1, F8, FAM151B, FANCI, FAS, FBN2, FDFT1, FGF8, FIGN, FITM1, FLG, FLT1, FNBP4, FRAS1, FRY, FSIP2, FTSJ3, FXR1, GLCCI1, GNG8, GPD1L, GPR171, GPRC6A, H1-10, H1-6, HAUS6, HDAC3, HDAC9, HMCN1, HOGA1, HRNR, HTR2B, IFT81, IGF2BP2, IGSF10, IGSF22, IKBKB, INPP5E, INSYN2A, INTS15, INTS4, KBTBD2, KIF1B, KPNA6, KPNB1, LAMP3, LMNB2, LOX, LPA, LRP1B, LRRC37A3, MACC1, MIA3, MINAR1, MMP7, MRPL39, MTCL1, MTMR11, MYH11, MYO15A, MYO16, NBPF1, NCOA4, NDUFV3, NEO1, NFKBIA, NGLY1, NKAIN3, NLRC5, NLRP3, NMD3, NOL6, NOTCH1, NPSR1, NQO1, NT5C, NUB1, NUDT21, NUP214, OR2M3, OR2T27, OR51I1, OR8H1, OTX1, PALMD, PARP4, PATE4, PCDHB5, PEX5L, PHF8, PHYH, PLB1, PLCE1, PLEKHG4, PLPPR1, PLXND1, PPP4R4, PRAMEF2, PRDM14, PRIM2, PRSS1, PRSS12, PRSS36, PSEN2, PSG3, PSMA5, PSMC6, PSMG1, PTGIS, PTPN12, PTPRC, RAB11FIP3, RAB18, RAB36, RAB3GAP2, RAD1, RARA, RBM42, RBM47, RECK, RERE, RGPD4, RGSL1, RIF1, ROCK1, RPL7A, RPP38, RSBN1, RYR1, RYR2, RYR3, SCAF4, SCAND3, SCGB1D4, SCGB3A1, SCN11A, SEMA3E, SERPINI2, SF3B3, SKA3, SLAIN1, SLC12A9, SLC17A2, SLC1A6, SLC25A2, SLC26A8, SLC4A1, SLC4A4, SLCO1B1, SMAP1, SMARCA4, SOCS5, SORCS1, SPATA17, SPINK5, SPTA1, SPTBN1, SSR1, SSX3, ST8SIA4, STAT4, STAT5B, STK32A, STYX, SUGP2, SUZ12, SVOPL, SWAP70, TAF5L, TARP, TAS2R10, TAS2R30, TAS2R31, TENT5B, TENT5D, TF, THBS1, TIMM23, TLL1, TMEM135, TMEM200C, TMEM52B, TMEM87A, TOGARAM1, TP53, TRIM24, TSC2, TTN, TYW1, TYW3, UBE2E3, UNC79, USH1C, UTP25, VILL, VLDLR, VPS25, WASHC3, WDR49, WDR72, XIRP2, ZC3H7A, ZFHX3, ZFHX4, ZMYND8, ZNF229, ZNF469, ZNF512B, ZNF521, ZNF528, ZNF541, ZNF555, ZNF717, ZNF79, ZNG1B

Column: pone.0233058.s001.xlsx-RADS19-Gene_refgene
Caption: with blood from same patient using MuTect2[13] and all variants were annotated using ANNOVAR[14] (**S1 Data**)  (XLSX)  Click here for additional data file
Genes (258): ACAT1, ADAM10, ADAM8, ADAMTS12, ADGRV1, AGL, AKAP13, AKAP3, AKAP9, AKNAD1, AMOTL1, ANKRD36, ANO10, ANP32A, AP3D1, AP4M1, APCDD1, AQP1, ARIH1, ARL8A, ASAP1, ASXL1, ATP2A1, ATP6V1B1, ATXN2, B3GALT1, BMPR1B, C12orf56, C14orf39, CBLN3, CBX4, CCDC137, CCDC150, CCDC7, CDC14C, CDC27, CES1, CHSY3, CLRN1, CNGB3, CNOT10, COL8A1, COQ7, CPSF6, CR2, CRB1, CROCC, CXCL14, CYTH2, DDIAS, DHX38, DLC1, DLGAP1, DNAH5, DNAH6, DOCK8, DRC10, DUXA, DYNC2H1, EPHA5, EPHA6, ESCO2, FAM220A, FAT4, FBXL2, FCGR2C, FGF12, FGFR4, FMO1, FRG1, FRMPD3, FRY, FSIP2, FTCD, FTH1, GAK, GARNL3, GFM1, GLDN, GOLGA4, GRM7, GSAP, GTF3C1, HARS1, HECTD1, HEY1, HSPA8, IDH1, IER5, IL2RA, IMPG1, ITGA11, ITK, KALRN, KBTBD2, KCTD19, KIAA0040, KIAA1217, KIF15, KIR3DL2, KLHL15, KMT2C, KRT6B, KRT86, KRTAP9-1, LDB2, LRP1B, LRPPRC, LRTM3, LTA4H, LVRN, MAP2K3, MAP7D2, MAP7D3, MARK3, MASP1, MAST1, MEMO1, MINAR1, MMP2, MTNR1A, MTREX, MUC3A, MUC4, MYO15A, MYOM3, NBPF8, NCOA7, NEB, NOPCHAP1, NPAT, NRBP1, NRDC, NRIP1, NRXN3, NXN, NXPE2, OFD1, OR2L13, OR4D5, OR8B3, OSBPL1A, OSMR, PARP4, PARPBP, PAX1, PAX3, PCDH15, PCDHGA7, PDS5A, PEX3, PGPEP1, PKM, PKN1, PLA2G2C, PLEKHG5, PLXNA4, PNLIPRP3, PPFIA2, PPID, PPP1R21, PPP1R9A, PPP4R3B, PRDM16, PROM1, PRPF18, PRSS35, PTPN20, PTPN4, PTPRE, PTPRQ, RANBP2, RASGRP2, RBL1, RBM47, RC3H1, RCOR3, REG1A, REG3G, RGS18, RIF1, RIOK1, RNPC3, RPIA, RPL3L, SAMSN1, SASH1, SAXO2, SBDS, SCIN, SDAD1, SF3B2, SHMT1, SI, SKOR1, SLC25A13, SLC2A1, SLC36A3, SLC38A9, SLC39A6, SLF1, SLITRK2, SNRNP200, SOD3, SPTAN1, SPTBN2, SSC4D, ST3GAL6, STARD8, STK17A, STMN4, SZT2, TANC1, TBATA, TBCD, TCEAL2, TCF4, TGM6, TMEM151B, TMEM178A, TNIK, TOP2B, TP53, TPH2, TPTE, TRANK1, TRMT44, TSPAN18, TTC21B, TTC3, TTN, TUBD1, ULK2, USH1G, USH2A, USP32, USP7, VCP, VSIG10, VWF, WARS1, WDR1, WDR27, WDR36, WSB1, XRRA1, XXYLT1, ZC3H12D, ZDBF2, ZDHHC23, ZIC4, ZNF254, ZNF283, ZNF486, ZNF565, ZNF710, ZNF780B, ZNF98

Column: pone.0233058.s001.xlsx-RADS23-Gene_refgene
Caption: with blood from same patient using MuTect2[13] and all variants were annotated using ANNOVAR[14] (**S1 Data**)  (XLSX)  Click here for additional data file
Genes (422): ADAM18, ADAM19, ADAMTS17, ADCY1, ADGRA2, AFDN, AGBL4, AHNAK2, AJUBA, AKAP6, AKR7A3, ANGPTL2, ANKH, ANKRD13B, ANKRD30A, ANKRD36C, AP1B1, AP1S3, APOE, APTX, ARFGEF2, ARFIP1, ARHGEF3, ARMC3, ASCC3, ATP1A3, ATP8A1, ATRNL1, AXIN2, BCAM, BCL2L11, BCLAF1, BLTP1, BMPR2, BPIFB1, BRD10, BTBD8, BTG3, C1orf116, C5orf52, CABP1, CADM2, CALN1, CAPN14, CASP10, CASP8, CAVIN2, CBFA2T2, CCDC178, CDHR3, CDK14, CDK17, CDK5RAP2, CDKL3, CELF5, CELSR3, CFAP44, CFAP46, CFAP61, CHD6, CHFR, CLCN2, CMC1, CNBD2, CNTNAP1, COBL, COG2, COG4, COG5, COL11A1, COL20A1, COL21A1, COQ10B, COQ2, CPAMD8, CPNE7, CPNE8, CRB1, CRCP, CRISP2, CROCC, CSMD1, CSMD2, CTNND1, CTTN, CWC27, CYP4V2, DAPK2, DCC, DDHD1, DDR2, DEAF1, DECR2, DERL2, DGKB, DGKK, DIS3L, DLL1, DMD, DMRTA2, DNAH8, DNAJC6, DNPEP, DOCK1, DOCK5, DPCD, DRC11, DSG4, DYNC1H1, EFHC2, ELAPOR2, EMCN, ENPP3, ENTPD6, ERBB4, EVPL, FAAP100, FAM174C, FASTKD1, FAT1, FBN1, FBXO36, FCRL2, FGD5, FGF14, FGF18, FHAD1, FLNB, FLNC, FMN1, FOCAD, FOXO3B, FRMPD3, FUBP3, G3BP1, GABRA4, GALNT13, GALNT14, GART, GK, GLDN, GMDS, GNG2, GOLGA4, GOLGA6A, GOLGB1, GPN2, GRID1, GRIN3A, GSTA2, H2AC1, HABP2, HDC, HES7, HFM1, HK2, HKDC1, HLA-DQB1, HPN, HRAS, HSD17B4, HSPA9, HTR1D, IFT122, IKZF4, INF2, INPPL1, IQGAP2, KCNA1, KCNH5, KCNU1, KDM1B, KDM6B, KIF26B, KLC3, KLK14, KMT2C, KRT7, KRTAP10-1, KRTAP10-5, KTI12, KYNU, LACRT, LAMA2, LAMA3, LARGE1, LARS1, LATS1, LIPA, LMO1, LPO, LRP1B, LRP6, LRRC36, LRRC4C, MAFK, MAGEB18, MAGIX, MALSU1, MAP1A, MARK2, MASP1, MATN2, MBD6, MCF2L2, MCL1, MDK, MECOM, MED12, MFSD1, MGAT4C, MLLT3, MMP8, MOB3B, MORC1, MORN1, MPHOSPH8, MPL, MRPL11, MTMR7, MUC16, MUC19, MUC3A, MUC5AC, MYH4, MYH6, MYLK4, MYO5A, MYOM1, MYSM1, MZT2A, NBEA, NBPF1, NBPF8, NELL1, NEURL1B, NIPSNAP3B, NLRC5, NLRP1, NLRP12, NLRP13, NOTCH2, NR2C1, NRXN1, NRXN3, NSL1, OAS3, OFD1, OR2AT4, OR2M2, OR5I1, OR6C75, OR8D4, OSBPL3, OTOG, P4HTM, PALM2AKAP2, PAN3, PARP6, PATE3, PCDHGB5, PCF11, PDE4D, PDE8B, PDZD7, PHF20, PHLDB2, PIEZO1, PIWIL2, PKDCC, PLAAT5, PLCD3, PLD5, PLEKHG1, PLEKHG5, PLK3, PLS1, POGK, POLK, POLR3B, PON2, POT1, PPFIA4, PPP2R2B, PPP3CA, PRDM5, PREX2, PRIM2, PRKAR1A, PRPF3, PRR12, PRRT4, PSMD1, PTGER3, PTPN13, PTPRD, PTPRG, QDPR, RANBP2, RAPGEF6, RBBP8, RBFOX1, RBM19, RBMXL1, RELN, REV3L, RIPOR3, RNGTT, RPL3, RSBN1, RSPO2, RSRC1, RUFY2, RUNDC1, RYR1, RYR3, SATL1, SBF1, SCD5, SCG3, SCLT1, SCN2A, SCN9A, SENP5, SGCB, SGCD, SHMT1, SHROOM4, SI, SLC19A3, SLC20A1, SLC20A2, SLC25A12, SLC25A28, SLC26A4, SLC36A1, SLC38A7, SLC4A2, SLC4A5, SLC9B1, SLC9C1, SLCO5A1, SLCO6A1, SORCS2, SORCS3, SOS1, SPO11, SPON1, SPP1, SPTBN2, SPTBN4, SSX2IP, STK32B, STMND1, STX5, STXBP4, STXBP5, SUCO, SUMF1, SVEP1, TAF1, TAS1R2, TBATA, TBC1D12, TBC1D14, TDG, TDRD15, TEK, TERB1, TG, TKT, TLN2, TMEM131L, TMEM71, TMTC4, TMX4, TP53, TP53BP1, TPRKB, TPTE, TPTE2, TRHDE, TRIB2, TRIM37, TRPC4, TSC2, TSFM, TTC14, TTLL9, TTN, TUBGCP5, UAP1, UBE3A, UBE4A, UGGT1, UGT2B10, USH1C, USH2A, USP32, USPL1, VPS13B, VSTM1, WDR17, WDR36, WWC3, XIRP2, XKRX, YWHAQ, ZBTB24, ZDHHC2, ZFP36L1, ZNF117, ZNF569, ZNF717, ZNF728, ZNF729, ZNF747, ZNF799, ZNF90, ZNF93, ZSCAN29, ZSWIM1

Column: pone.0233058.s001.xlsx-RADS27-Gene_refgene
Caption: with blood from same patient using MuTect2[13] and all variants were annotated using ANNOVAR[14] (**S1 Data**)  (XLSX)  Click here for additional data file
Genes (414): ABCA1, ABCB10, ADAMTS19, ADCY2, ADGRF1, AGAP1, AGBL1, AKAP9, ANKRD30B, ANKRD36, ANKRD42, ANTXRL, AP3B1, ARHGAP39, ARHGEF7, ARID4A, ARID4B, ARMC9, ARPP21, ASPM, ASXL1, ATAD2, ATG2B, ATP2C2, ATP6V1B2, ATP7B, ATR, AVL9, BCAS1, BCOR, BEND6, BIRC6, BMS1, BRAF, BRINP1, BTN3A1, C1orf52, C4orf33, C6orf163, CACNA1H, CAGE1, CAP2, CAPN3, CASP8, CATIP, CCDC158, CCDC171, CCDC91, CCNB3, CCT2, CCT5, CDH9, CENPC, CFAP46, CFAP47, CIBAR1, CLASP2, CNOT6L, CNTLN, CNTN1, CNTNAP4, CNTRL, COL19A1, COL3A1, COQ10B, CPLX4, CSN3, CTNNA3, CTSA, CTSC, CUBN, CYP2C19, CYP4V2, DACH1, DACH2, DCP2, DCX, DGKI, DIP2C, DMBT1, DMD, DMRTA2, DMXL2, DNAH11, DNAH14, DNAH5, DNAH7, DNAH8, DNAI2, DNAJA1, DNAJC21, DNAJC24, DNMT1, DOCK8, DSC2, DSG1, DSPP, E2F7, EDEM3, EEA1, EFCAB5, ENAH, ENGASE, ENPP1, EPB41L4B, ERCC6, ERICH6, ESCO2, EVI5, EXOG, EXOSC9, EYS, F5, FAM161B, FAM241A, FANK1, FAS, FASTKD2, FAT3, FAT4, FBN2, FBP1, FCRLA, FER, FHIT, FLG, FLII, FMNL2, FRAS1, FREM2, FRMD7, FSD2, FZD10, FZD2, GABRG1, GABRR2, GARIN2, GATB, GGNBP2, GJC2, GLIPR2, GLS, GMCL2, GPAT4, GPC6, GPD2, GPR179, H2AC16, HACE1, HECTD1, HELQ, HFM1, HGF, HINT1, HLA-DQA1, HMGCS1, HORMAD2, HOXB3, HOXD3, HRAS, HTATSF1, IBA57, IDO1, IFT81, IGF1R, INPP4B, INSYN1, IST1, ITGA7, IWS1, JHY, KATNAL1, KCNH5, KCNQ5, KHDRBS3, KIAA0825, KIDINS220, KLHL38, KLHL7, KLRC4, KRT36, KRT79, KRT8, KRT82, LAMA1, LAMA4, LARGE1, LCOR, LEKR1, LEUTX, LHX8, LIPI, LNPEP, LPIN2, LRCH4, LRP1B, LRRIQ1, MAP1A, MAP3K5, MAP3K6, MED14, MET, MICAL2, MIS18BP1, MMP9, MSH4, MTHFR, MUC17, MUC4, MUC5B, MYH13, MYO7B, MYO9A, NAA35, NAALADL2, NALCN, NBPF1, NDUFAF5, NEB, NEK7, NFASC, NHERF2, NLRP11, NOS1AP, NOTCH2, NPAS2, NPHP1, NRAP, NRCAM, NSD1, NUFIP2, NUP133, NUP153, OCA2, OGG1, OR1I1, OR52E8, OR6N1, OSBPL5, OSER1, OSGIN1, OVOL3, P3H2, PAPOLG, PARD3, PARL, PCDH15, PCDHA5, PCYT1A, PDCD1LG2, PDCL2, PDE11A, PDE4B, PDE4D, PDE9A, PDZD2, PEAK1, PEX3, PEX7, PFKFB2, PHACTR3, PHAF1, PHLPP1, PIEZO2, PIGU, PIK3C2G, PJA2, PLCZ1, PLOD1, PLXNB1, PPP1CB, PPP2R5A, PPRC1, PREX2, PRKD3, PRLR, PRSS50, PRUNE2, PTK2, PTPRC, PUM1, RAD52, RAD54L, RAD9B, RADX, RAI14, RBM18, REDIC1, RESF1, RFPL2, RFPL3, RGCC, RIMS2, RNF144B, ROR1, RPS7, RRP1B, SAMD13, SAXO6, SCAI, SCAND1, SCN3A, SEC14L1, SELENOK, SEMA3E, SERPINB1, SERPIND1, SHTN1, SKIC3, SLC10A2, SLC10A6, SLC15A1, SLC17A6, SLC1A3, SLC36A4, SLC4A4, SLC4A8, SLC9A1, SLC9A8, SLC9A9, SLCO1C1, SLCO2A1, SLFN14, SLITRK1, SLITRK6, SOX6, SPATS2L, SPESP1, SPICE1, SPTA1, SPTB, SRP19, SRSF11, SS18L2, ST6GAL1, STK32A, STOX1, STXBP5L, SUCLA2, SULT1C3, SUPT16H, SYNE1, SYNE2, TAF15, TARP, TASOR, TBC1D19, TCEA1, TEK, TEKT5, THAP3, THEMIS, TIAM1, TM2D3, TMEM63A, TMPRSS11D, TNNT1, TP53BP1, TRIP4, TROAP, TRPC4AP, TRPM6, TRPM7, TSPAN19, TTBK2, TTC3, TTN, TTPA, TXNDC2, UBE2D1, UBR1, UBR5, UCN3, UGT1A6, UNC13C, UNC79, UPF3A, UQCC1, UQCRC2, USH2A, USP16, USP47, USP8, UTP15, VCAN, VPS13A, VPS13B, VPS13C, WASL, WDFY2, WRN, XDH, XIRP2, XPO5, ZBTB40, ZFHX4, ZNF101, ZNF169, ZNF283, ZNF391, ZNF468, ZNF479, ZNF530, ZNF595, ZNF606, ZNF611, ZNF717, ZNF736, ZNF85, ZNF888, ZNF98, ZPBP, ZRANB1, ZSWIM8

Column: pone.0233058.s001.xlsx-RADS28-Gene_refgene
Caption: with blood from same patient using MuTect2[13] and all variants were annotated using ANNOVAR[14] (**S1 Data**)  (XLSX)  Click here for additional data file
Genes (459): AARS1, ABCB1, ABCB4, ABI3BP, ABTB1, ACAN, ACOT4, ACTA1, ACVR1C, ADAMTS2, ADAMTS20, ADAMTSL3, ADGRB3, ADGRV1, AFDN, AGR3, AHCTF1, AICDA, AIPL1, AKR1D1, ALDH7A1, ALG9, ANKAR, ANKK1, ANKRD18A, ANKRD36B, AP1G1, AP2B1, APOBEC1, APOH, ARHGAP15, ARHGAP9, ARHGEF7, ARID2, ARL13B, ARMC2, ATM, ATP23, ATXN7L2, AURKA, AURKB, B3GNT2, BAIAP2L1, BAP1, BAZ2B, BBS9, BLTP1, BLTP2, BMPR2, BNC2, BRAF, BRINP2, BRSK1, C20orf96, CABCOCO1, CACNA1A, CACNA1C, CACNB2, CAPZB, CASP8, CASP8AP2, CASQ2, CASZ1, CAVIN4, CCDC142, CCDC83, CCDC85A, CCNB3, CD37, CD58, CDC42BPB, CDCA3, CDH15, CDK8, CDON, CDS1, CEACAM8, CENPF, CEP128, CEPT1, CERKL, CFHR4, CFL1, CGN, CIT, CLC, CLEC4G, CLPX, CMYA5, COL22A1, COL24A1, COL3A1, COL6A1, COLGALT1, CPEB3, CPO, CR1, CREM, CROCC, CSMD1, CSMD3, CTDSPL2, CTSE, CUBN, CUEDC2, CWC27, CYB5R2, CYBB, CYP2C19, DAB2, DCAF13, DCC, DCDC2C, DCHS2, DENND2C, DENND4B, DHCR24, DHRS7, DIRAS3, DLG1, DLG5, DMXL1, DNAH2, DNAH5, DNAH7, DNAH9, DNAI3, DNAJB9, DNAJC13, DNAJC19, DNER, DOCK3, DOT1L, DPP10, DPY19L2, DRP2, DSCAM, DSG3, DTNBP1, DYNC2I1, DYNC2I2, DZIP3, ECHDC1, ECPAS, EEF2, EEPD1, EIF5, ELAC2, ELFN1, EML5, ENPP1, EPHA3, ERBIN, ERO1B, ESCO1, ESPN, EXO1, EXT2, FABP2, FANCA, FANK1, FAR1, FAT1, FBLN1, FBXO30, FCRL1, FHL2, FIG4, FLG, FLNB, FLT4, FMN1, FN1, FOSL2, FOXD2, FRG1, FRMPD1, FYN, GALNT13, GALNT17, GANAB, GANC, GBP1, GCC2, GFPT1, GIMAP2, GIPC2, GLIPR1L2, GLS2, GPATCH1, GPR179, GRIK2, GRM3, GTF3C2, GTPBP10, HAVCR2, HDAC7, HERC1, HERC5, HNRNPA2B1, HRG, HS6ST1, HSP90AB1, HTT, IFT140, IGFBP7, IGSF10, IGSF22, IL7, INPP5B, INSC, INTS4, IQSEC1, IRAK2, IRS2, ITGB3BP, KALRN, KAT2B, KCNJ16, KCNMA1, KDM5B, KDM6A, KLHL5, KRT8, KTN1, L1CAM, LAMA4, LARS1, LGR6, LHX2, LIG3, LMNB2, LNPEP, LRP1B, LRRTM1, LRSAM1, MAPKBP1, MARF1, MARK3, MEGF10, MEIOB, MEOX2, MICAL2, MORN1, MPDZ, MS4A14, MSH2, MTBP, MTFMT, MTHFD1, MTNAP1, MUC17, MUC4, MYH3, MYH9, MYO1C, MYOZ2, MYSM1, NAA35, NBPF1, NCAM1, NCAM2, NEDD1, NEGR1, NEK1, NEK10, NES, NEU3, NEXMIF, NFRKB, NKAIN3, NLN, NMD3, NOTCH1, NPAS3, NPR2, NRXN1, NSUN3, NTS, NUP160, NXPE2, OR10A6, OR4M1, OR5H6, OR5L1, OR6K3, OR6Q1, OSMR, OTOF, OTOGL, OTP, P2RX7, PAK3, PARD3B, PARP14, PCCB, PCDH15, PCDH9, PCDHB14, PCDHB4, PCDHGA8, PCLO, PDXDC1, PHF21B, PHIP, PIK3CA, PIWIL2, PKD1L3, PKIB, PLA2G4C, PLCE1, PLSCR4, PNPT1, PON2, PPFIA2, PPP2R2B, PRCP, PRDM9, PREX2, PRIM2, PRPF6, PRPF8, PRTG, PSD2, PTCH1, PTPA, PTPRT, QRICH1, RAB18, RAD54L2, RAE1, RALYL, RANBP6, RAPGEF2, RASAL2, RCHY1, REPS2, RGS6, RHOBTB3, RICTOR, RIT2, RNF14, RNF167, RNF17, RNF213, RPS12, RRP1, RSPH14, RYR1, RYR3, SAE1, SATB2, SCEL, SEL1L3, SENP2, SFMBT2, SH3YL1, SI, SIGIRR, SLBP, SLC12A2, SLC1A7, SLC25A51, SLC30A5, SLC34A3, SLC40A1, SLC5A5, SLC9A4, SLC9C1, SLCO5A1, SLFNL1, SMAP1, SMARCC1, SMC2, SMC3, SMC4, SMG1, SNX8, SP100, SP8, SPAG17, SPATA4, SPATA6L, SPCS2, SPTA1, SPTB, SRGAP1, SRP68, ST6GALNAC2, STAG3, SUCO, SUZ12, SVEP1, SWT1, SYNE1, TACR3, TAF5, TAOK1, TARBP1, TAS2R46, TBCK, TDG, TDRD9, TEX14, TFAP2D, TGFBR3, THADA, TMEM106B, TMEM270, TMEM67, TMEM70, TNIK, TOMM70, TOP2B, TOX2, TPCN2, TPM4, TRAPPC9, TREML2, TRHDE, TRIM22, TRPC4, TRPC6, TRPM3, TRUB1, TSHZ3, TSPAN12, TYW1, UBE3A, UGT2B28, ULK2, UNC5D, UPRT, USH2A, USP36, USP9X, UTRN, VRK2, WASHC4, WASHC5, WDR35, WDR59, WDR72, WWC2, WWOX, ZBTB6, ZDHHC21, ZGRF1, ZNF286A, ZNF486, ZNF518B, ZNF565, ZNF578, ZNF594, ZNF618, ZNF679, ZNF730, ZSCAN31, ZZEF1

Column: pone.0233058.s001.xlsx-RADS29-Gene_refgene
Caption: with blood from same patient using MuTect2[13] and all variants were annotated using ANNOVAR[14] (**S1 Data**)  (XLSX)  Click here for additional data file
Genes (429): AASDH, ABCC1, ABCC11, ABCF2, ABI3BP, ACSM5, ACVR2A, ADAM32, ADAMTS19, ADAMTS9, ADGRE5, AFAP1, AGK, AHNAK2, AHSA1, AKR1C3, ALMS1, AMBN, ANK2, ANKIB1, ANKRD30B, ANKRD36C, ANO10, AP1B1, ARHGAP10, ARHGAP29, ARHGAP39, ARHGAP6, ARL17A, ASPNAT, ATG7, ATP12A, ATP1A3, AXDND1, B3GNT6, BCR, BMPR2, BTAF1, C12orf42, C16orf95, C1orf174, C2orf81, C4orf36, CA13, CA2, CA5A, CACNA1D, CACNA1G, CACNG3, CALCRL, CAPZA1, CASR, CATSPERB, CBL, CCDC88B, CCDC88C, CCT7, CD3G, CDAN1, CDCA2, CDH17, CEP112, CEP128, CEP63, CFAP61, CFTR, CHL1, CHPF2, CKS2, CLASP1, CLCNKA, CLK2, CNKSR3, CNN3, CNPY3, CNTN5, COL11A1, COL17A1, COL24A1, COL4A3, COL6A1, COL6A3, COL6A5, CPSF2, CRAMP1, CSMD2, CTNND2, CTSC, CUBN, CUX1, CYP19A1, CYTIP, DAPK1, DCBLD1, DCSTAMP, DHODH, DHX15, DIAPH3, DIP2C, DMXL2, DNAAF1, DNAH14, DNAH3, DNALI1, DNMT1, DOCK1, DPP6, DTHD1, DYNC1H1, EDNRB, EIF2AK4, EMSY, ENO1, EOGT, EPHA2, ERBB4, ERICH6B, EZR, FAM110A, FAM149A, FAM194C, FAM234B, FAM89A, FARP1, FAT1, FCHO2, FCRL5, FNIP2, FOXN1, FOXP2, FRAS1, FSIP2, FTCD, GABRB2, GALNT17, GBP2, GCFC2, GCLC, GDAP1L1, GOLGA6A, GOSR1, GRM6, GSPT2, GSTO1, GUCA1C, GYPE, HABP2, HARBI1, HAT1, HELLS, HERC1, HOOK2, HOXC6, HRAS, HRC, HS2ST1, HYAL4, HYDIN, IFI44L, IFNA2, IFT140, IFT52, IGFN1, INPP5B, IPO4, IPO7, IRAK1BP1, ITGA1, ITGA4, ITGA7, ITPRID1, IZUMO3, KCNQ2, KCNT1, KHDRBS2, KIAA0408, KLHL10, KLRD1, KMT2C, KMT2D, KPNA4, KRABD5, KRIT1, KRT33A, LARP4, LCOR, LEPR, LRP1B, LRPPRC, LRRC3, LRRCC1, LTBP2, LTN1, MACF1, MAGEC2, MAGI2, MAN1A1, MAN2B2, MAP2K5, MAP3K9, MAPK8IP2, MCF2L, MCPH1, MED16, MIEF1, MME, MOCOS, MTF1, MTOR, MUC12, MUC16, MUC3A, MXRA5, MYF6, MYO1F, MYO3A, MYORG, NANS, NAV3, NBEAL1, NBR1, NEGR1, NKG7, NKX1-2, NLRP14, NLRP3, NLRP8, NLRX1, NPFFR2, NPHP1, NR4A2, NRG4, NRXN2, NSMCE4A, NSMF, NT5C3A, NT5DC2, NXF1, OR10AG1, OR13G1, OR1G1, OR1J1, OR2A12, OR2T34, OR5T2, OR7G1, ORC5, OSBPL3, OTOGL, PARP4, PCDH8, PCDHA2, PCDHA5, PCLO, PDPR, PEAK1, PHACTR4, PIAS3, PIAS4, PIEZO1, PIGA, PIK3C2B, PIK3CG, PKD1, PKD1L2, PLA2G4D, PLCL1, PLD5, PLEKHG4, PLEKHH2, PLK1, PLXNA1, POGK, PPFIA1, PPM1L, PPP1R21, PPP2CA, PPP2R5A, PPWD1, PRAMEF1, PRDX3, PRIM2, PRKCB, PRKD3, PRKG1, PROS1, PRR32, PRSS1, PRSS35, PRXL2C, PTH1R, PTPRA, PTPRD, PTPRJ, PYGB, RAB1B, RAB36, RANBP17, RAPGEF2, RB1, RELB, RGPD3, RGS6, RIC1, RIMS2, RIN2, RNGTT, RORB, RYR2, SART3, SAXO4, SCAP, SCN1A, SCN7A, SCNN1G, SEC13, SEMA3F, SETD4, SGCD, SGCZ, SGSM3, SH3BP1, SHANK1, SHISA3, SIDT1, SIGIRR, SIRPB1, SLC10A2, SLC28A1, SLC29A3, SLC2A3, SLC36A3, SLC6A17, SLC7A11, SLC7A14, SLC7A5, SLC9B1, SLCO6A1, SLIT2, SMPD1, SNRNP200, SPACA3, SPATA18, SPATA31D1, SPCS2, SPEF2, SPO11, SPOP, SPTA1, SRSF4, ST8SIA3, STAB1, STARD6, STAT3, STK24, SULF2, SYN3, SYNE3, SYT16, SYTL3, TAF3, TAF7L, TAFA1, TAS2R31, TASP1, TBL1X, TBX18, TDG, TDRD10, TERB1, TG, TH, THAP9, THEMIS2, TINAG, TMCC1, TMEM131L, TMEM196, TMEM70, TMEM91, TMTC4, TNFAIP3, TOMM40L, TOP1, TP63, TRAK1, TRIB1, TRIP12, TRIP4, TRMT2A, TRPM1, TRPM3, TRPM5, TSC1, TTC22, TTN, TUT4, TXLNG, TYW2, UBE2K, UBN2, USH2A, USP20, USP32, USP34, UST, UTP20, VPS35, VRK3, VTA1, VWA5A, VWC2, WASHC4, WASHC5, WDFY3, WDR62, WFIKKN1, WWP1, XIRP2, XPO1, ZBED11, ZBTB21, ZC3H13, ZHX1, ZNF438, ZNF479, ZNF568, ZNF638, ZNF728

Column: pone.0233058.s001.xlsx-RADS33-Gene_refgene
Caption: with blood from same patient using MuTect2[13] and all variants were annotated using ANNOVAR[14] (**S1 Data**)  (XLSX)  Click here for additional data file
Genes (235): ABCA9, ADGRF4, AKAP7, AKR1D1, ALDH1L2, ALDH7A1, ALMS1, ANKRD18A, ANKRD18B, ANKRD36, ANO6, ARFGEF2, ARMH3, ASXL3, ATR, BBS7, BMPR1A, BRAF, BRCA1, BRIP1, C8B, CA5B, CAMK2D, CD2AP, CDON, CDS1, CEP89, CES1, CFAP210, CHD2, CHEK2, CIITA, CLCA2, CLDN18, CLRN1, COL24A1, COPS3, CRISP2, CSPP1, CTSH, CUL5, DARS2, DDX19A, DHX57, DIAPH3, DMAP1, DMD, DNAAF1, DNAH17, DNAH6, DOCK3, DOCK4, DPYD, DRC1, EEF1AKMT2, EFCAB12, EIF2AK1, EIF3F, EPHB1, EPHX4, ERBB4, ERICH1, ETFA, FABP1, FANK1, FAT1, FBN2, FGD5, FGF2, FGFR2, FLG, FOLH1, FUBP1, GABRA1, GARIN2, GORAB, GPR107, GPR132, GPRC6A, GRM7, GUF1, HBS1L, HMCN1, HUWE1, IFIH1, IGFBP3, IMPG1, INTU, IRS4, ITGB6, KANSL1, KCNA1, KCNAB1, KCNJ2, KDM4D, KDM5A, KIR2DL4, KMT2C, KRT10, LAMA4, LAMB4, LBR, LCP2, LILRB2, LOXHD1, LPIN2, LRFN5, LRP2, LRRC7, LRRK2, LRRN3, MALRD1, MAP2, MAP2K4, MAT2B, MATN3, MCF2, MIPOL1, MLIP, MMP20, MS4A6A, MTR, MUC19, MYLK, MYT1, NAE1, NAP1L4, NBAS, NCF2, NCOR1, NDUFS3, NEU4, NHS, NOTCH1, NRK, NT5DC1, OFD1, OLFM3, OR2AP1, OR3A1, OR4A5, OR52E2, OR5L1, OR6Q1, OSBPL2, OVGP1, PARVA, PATJ, PCDH15, PDGFRA, PHLPP1, PHYKPL, PKHD1L1, PLCZ1, PLEC, PLEKHG1, PNPLA3, POGLUT2, POSTN, PPARGC1A, PPIP5K2, PPP1CB, PPP1R3B, PRKAG2, PRKCH, PRSS1, PSAT1, RAD51B, RANBP2, RANBP9, RAPGEF4, RBM6, RECK, REG1A, RELN, RFC1, RICTOR, SACS, SAMD9, SAMHD1, SCG3, SCGB3A2, SCN10A, SCUBE3, SENP7, SH2D3A, SLC1A3, SLC26A3, SLC29A3, SLFN12, SLX4, SMARCA4, SMPD3, SORCS3, SPEF2, SPOP, SPTA1, ST7L, STAMBPL1, STK26, SUPV3L1, SYNE1, SYNGAP1, SYT17, TANC1, TBX20, TDG, TFDP2, TMEM191C, TMEM209, TMEM233, TNKS2, TRIP13, TRMT6, TRPS1, TTBK2, TTC3, TUT4, TYRO3, UBR4, USP29, VNN1, VPS37A, VWDE, WBP1L, WNK1, YTHDF2, ZBBX, ZC3H13, ZFYVE26, ZNF43, ZNF44, ZNF440, ZNF676, ZNF845
